Paper: PMC2567349
Gene lists read by software from the paper's tables and supplementary files (Rummagene). Names were converted to human gene symbols, whatever the organism studied; row order is not kept.

Column: 1471-2164-9-440-S1.txt--sub_receptor
Caption: We found total **1**  Additional file 1Ubiquitinated wild-type proteins in SCUD. Total 928 wild-type substrates with various ubiquitination features such as ubiquitination site, type, enzymes, receptors, and effect. Experimental evidences and detailed methods are also included  Click here for file
Genes (17): CDC20, CDH1, CELA1, FAM120B, FBXW7, HEYL, HSPA9, NDP, NEDD4L, RAD18, RNF20, SHPRH, SKP2, SYVN1, TOM1, UBR1, UBR2
